Gene lists read by software from the paper's tables and supplementary files (Rummagene). Names were converted to human gene symbols, whatever the organism studied; row order is not kept.

Genes (1083): AAMP, AARS1, AARS2, ABCB7, ABCE1, ABCF1, ABT1, ACAD9, ACTL6A, ACTR10, ADAT3, ADSL, AFG2B, AFG3L2, AGPAT3, AHCY, AKIRIN2, ALAD, ALG13, ALG2, ALYREF, AMD1, ANAPC1, ANAPC10, ANAPC11, ANAPC4, ANAPC5, ANKLE2, AP2M1, AP2S1, AQR, ARCN1, ARFRP1, ARGLU1, ARHGAP11A, ARHGAP45, ARID1A, ARL2, ARMC5, ARMC7, ARPC4, ATMIN, ATP2A2, ATP2B1, ATP5F1A, ATP5F1D, ATP5MF, ATP5MG, ATP6AP1, ATP6V0B, ATP6V0C, ATP6V0D1, ATP6V1A, ATP6V1G1, ATR, AUP1, AURKB, BANF1, BANP, BAP1, BCS1L, BIRC5, BMS1, BOP1, BPTF, BRF1, BRF2, BTAF1, BUB3, BUD23, BUD31, BYSL, C18orf21, C1QBP, C6orf136, CABIN1, CAD, CAPZB, CARM1, CARS1, CBFB, CCAR1, CCDC137, CCM2, CCNA2, CCNB1, CCND3, CCNK, CCT3, CCT5, CCT7, CDC123, CDC16, CDC20, CDC23, CDC27, CDC45, CDC5L, CDC7, CDC73, CDCA5, CDIN1, CDIPT, CDK1, CDK11A, CDK4, CDK6, CDK9, CDS2, CDT1, CEBPA, CEBPZ, CENPM, CENPT, CEP192, CERS2, CFL1, CHAF1A, CHCHD1, CHCHD4, CHD4, CHERP, CHMP2A, CIAO1, CITED2, CKAP5, CLNS1A, CLP1, CLUH, CMPK1, CMTR1, CMTR2, CNOT11, CNOT3, COA3, COA6, COASY, COG1, COG3, COG8, COPA, COPB1, COPG1, COPS3, COPS5, COPS6, COPS8, COQ10B, COQ2, COQ3, COQ4, COX11, COX15, COX18, COX20, COX4I1, COX5A, COX5B, COX6A1, COX6B1, COXFA4, CPSF1, CPSF2, CPSF3, CPSF4, CRCP, CRLS1, CRNKL1, CSE1L, CSNK1A1, CSNK2B, CTC1, CTDNEP1, CTDP1, CTPS1, CTR9, CXXC1, CYC1, CYCS, DBR1, DCAF15, DCTN2, DCTN4, DDI2, DDOST, DDX10, DDX18, DDX20, DDX21, DDX24, DDX27, DDX28, DDX39B, DDX41, DDX42, DDX46, DDX49, DDX51, DDX54, DDX55, DDX56, DGCR8, DGKD, DHDDS, DHODH, DHPS, DHX15, DHX33, DHX36, DHX37, DHX8, DIMT1, DKC1, DLD, DMAC1, DMAP1, DNAJC9, DNLZ, DNM2, DNMT1, DOHH, DOLK, DPAGT1, DPH2, DR1, DRAP1, DROSHA, DTL, DYNC1H1, DYNC1I2, DYNLRB1, EBNA1BP2, ECD, ECSIT, EEF1E1, EEF2, EEFSEC, EFNA3, EIF1, EIF1AD, EIF1AX, EIF2B2, EIF2B3, EIF2B5, EIF2S3, EIF3A, EIF3B, EIF3D, EIF3F, EIF3G, EIF3I, EIF3J, EIF3K, EIF4A1, EIF4A3, EIF4G1, EIF5A, EIF6, ELAC2, ELL, ELOB, ELP1, ELP5, EMC3, EMC7, ENO1, EP400, EPC1, EPRS1, ERAL1, ERCC2, ERCC3, ERCC4, ERCC6L, ERH, ESPL1, EXOC8, EXOSC3, EXOSC4, EXOSC6, EXOSC8, EXTL3, FAAP100, FANCA, FANCD2, FANCI, FARS2, FARSA, FASTKD4, FAU, FBXO7, FCGR1A, FDPS, FDX1, FDX2, FDXR, FECH, FIS1, FLI1, FNTA, FNTB, FOXK1, FPGS, FTSJ3, GABPB1, GAK, GAPDH, GART, GATAD2B, GATB, GATC, GCLC, GEMIN4, GEMIN7, GEMIN8, GET3, GET4, GFER, GFI1, GGPS1, GINS1, GINS2, GINS4, GMPPB, GMPS, GNB1L, GNL2, GNL3, GPHRB, GPKOW, GPN2, GPX4, GRWD1, GSPT1, GTF2A2, GTF2E2, GTF2H3, GTF2IRD2B, GTF3C1, GTF3C2, GTF3C4, GTF3C5, GTPBP3, GTPBP4, GTPBP8, GUK1, H2AC14, H2AC16, H2AC17, H2AC18, H2AC20, H2AC6, H2AZ1, H2BC11, H2BC9, H3C13, H3C14, H3C15, H4C12, H4C14, H4C9, HAUS7, HCFC1, HDAC3, HEATR1, HELZ, HIGD2A, HINFP, HIRA, HJURP, HMBS, HNRNPA1, HNRNPL, HNRNPU, HOXA10, HOXA11, HOXA13, HS6ST1, HSPA9, HSPD1, HUWE1, HYPK, IARS1, IFITM3, IGBP1, IK, ILF3, IMP3, INO80, INTS11, INTS3, INTS6, INTS8, IPO11, IREB2, IRF2BP2, IRF8, ISCA2, ISCU, ISG20L2, ITPK1, KANSL2, KANSL3, KARS1, KAT2A, KAT8, KATNB1, KDM5C, KIAA2013, KIF11, KIF18B, KIF23, KIF4A, KIN, KPNA2, KRAS, KRR1, LAMTOR2, LAMTOR4, LARS1, LARS2, LAS1L, LIAS, LIG1, LIG3, LIN37, LONP1, LRPPRC, LRR1, LSG1, LSM11, LSM4, LSM7, LTO1, LUC7L3, LYRM4, MAD2L1, MAD2L2, MARS2, MAT2A, MAX, MBD6, MCAT, MCM2, MCM3, MCM3AP, MCM4, MCM5, MCM6, MCM7, MDH2, MDM4, MDN1, MED11, MED12, MED16, MED17, MED18, MED20, MED22, MED24, MED27, MED28, MED4, MED9, MEF2D, MEN1, MEPCE, METTL16, METTL17, MFAP1, MFN2, MIOS, MKLN1, MLLT6, MNT, MOCS3, MRGBP, MRM2, MRPL10, MRPL11, MRPL14, MRPL17, MRPL19, MRPL21, MRPL23, MRPL24, MRPL27, MRPL28, MRPL32, MRPL34, MRPL37, MRPL38, MRPL4, MRPL41, MRPL43, MRPL44, MRPL46, MRPL47, MRPL48, MRPL49, MRPL51, MRPL52, MRPL53, MRPL55, MRPL57, MRPL58, MRPL9, MRPS11, MRPS12, MRPS14, MRPS16, MRPS18B, MRPS21, MRPS22, MRPS23, MRPS25, MRPS26, MRPS30, MRPS34, MRPS5, MRPS6, MRRF, MRTO4, MSTO1, MTERF4, MTF1, MTFMT, MTG1, MTG2, MTHFD1, MTIF2, MTO1, MTOR, MTPAP, MVD, MVK, MYB, MYC, NAA10, NAA15, NAA25, NAA50, NAT10, NCAPG, NCAPG2, NCAPH, NCBP2, NDUFA1, NDUFA11, NDUFA13, NDUFA2, NDUFA3, NDUFA6, NDUFA8, NDUFA9, NDUFAB1, NDUFAF3, NDUFAF7, NDUFAF8, NDUFB1, NDUFB10, NDUFB2, NDUFB3, NDUFB4, NDUFB7, NDUFB9, NDUFC2, NDUFS2, NDUFS7, NDUFS8, NDUFV1, NEDD8, NELFA, NELFB, NELFCD, NFS1, NGRN, NHP2, NIFK, NIP7, NKAP, NLE1, NMD3, NME6, NOA1, NOB1, NOC2L, NOC4L, NOL6, NOL7, NOL8, NOL9, NOM1, NOP16, NOP56, NOP58, NOP9, NPLOC4, NPM1, NR2C2, NRAS, NRBP1, NSA2, NSF, NUBP1, NUDC, NUDCD3, NUDT21, NUFIP1, NUP155, NUP188, NUP214, NUP93, NVL, NXF1, OGT, OIP5, OPA1, OSBP, OSGEP, OXA1L, PABPC1, PABPN1, PAK1IP1, PAM16, PARS2, PCBP1, PCGF1, PCID2, PCYT1A, PDCD11, PDCD2, PDCD7, PDE12, PDE4DIP, PDPK1, PDS5B, PDSS1, PELO, PFAS, PFDN2, PFDN6, PGD, PGK1, PGM3, PGS1, PHB1, PHB2, PHF5A, PIK3C3, PIK3CG, PISD, PKMYT1, PLK1, PLK4, PLRG1, PMF1, PMPCA, PNKP, PNPT1, POLA2, POLD1, POLE, POLG2, POLR1B, POLR1C, POLR1E, POLR1F, POLR2A, POLR2B, POLR2C, POLR2E, POLR2F, POLR2G, POLR2H, POLR2I, POLR2L, POLR3A, POLR3B, POLR3H, POLR3K, POLRMT, POP1, POP4, POP5, PPAN, PPAT, PPIL1, PPIL2, PPP1R11, PPP1R8, PPP2CA, PPP4C, PRC1, PREB, PRELID1, PRELID3B, PRIM1, PRKAA1, PRMT1, PRMT5, PRORP, PRPF19, PRPF31, PRPF38A, PRPF38B, PRPF40A, PRPF8, PRR13, PRUNE1, PSMA4, PSMA6, PSMA7, PSMB1, PSMB2, PSMB3, PSMB4, PSMC2, PSMC3, PSMC4, PSMD1, PSMD11, PSMD12, PSMD2, PSMD3, PSMD6, PSMD8, PSMG2, PSMG3, PSMG4, PTCD3, PTPA, PTPMT1, PTPN23, PTPN7, PUF60, PUS1, PWP2, PYROXD1, RAB1B, RABGGTA, RABGGTB, RACGAP1, RACK1, RAD21, RAD51B, RAD51C, RAF1, RAN, RANBP3, RANGAP1, RBBP4, RBBP8, RBM14, RBM15, RBM17, RBM22, RBMX, RCC1L, RCE1, RFC5, RFWD3, RHOBTB2, RIMBP3B, RING1, RINT1, RMND1, RNF168, RNF20, RNF40, RNF8, RNPC3, RNPS1, ROMO1, RPA1, RPA2, RPAP1, RPIA, RPL10A, RPL11, RPL13, RPL13A, RPL14, RPL15, RPL18, RPL18A, RPL19, RPL23, RPL27, RPL27A, RPL28, RPL30, RPL31, RPL35, RPL35A, RPL36, RPL37A, RPL4, RPL5, RPL8, RPLP0, RPLP1, RPP21, RPP38, RPS12, RPS14, RPS15, RPS19, RPS2, RPS20, RPS23, RPS24, RPS29, RPS3, RPS4X, RPS6KA1, RPS7, RPS8, RPS9, RPUSD3, RPUSD4, RRAGA, RRM1, RRP1, RRP12, RRS1, RSL1D1, RTCB, RTEL1, RUNX2, RUVBL2, SACM1L, SAE1, SAMM50, SARS2, SART3, SBDS, SCO2, SDE2, SDHC, SEC13, SEC61A1, SEC63, SEH1L, SETD1A, SETDB1, SF1, SF3A1, SF3A3, SF3B1, SF3B3, SF3B4, SF3B5, SF3B6, SFPQ, SGO1, SKP1, SLC20A1, SLC25A5, SLC2A5, SLC30A9, SLC39A7, SLC4A7, SLC52A2, SLC7A6OS, SMARCA5, SMARCB1, SMARCD2, SMC1A, SMC3, SMC4, SMC5, SMG5, SMG6, SMS, SMU1, SNAP23, SNAPC2, SNAPC3, SNAPC4, SNRNP200, SNRNP25, SNRNP35, SNRNP70, SNRPA, SNRPA1, SNRPB, SNRPD1, SNRPD3, SNRPF, SNU13, SNUPN, SP1, SPC24, SPCS3, SPI1, SPOUT1, SPTSSA, SRCAP, SRF, SRP54, SRP9, SRSF1, SRSF10, SRSF11, SRSF2, SRSF3, SRSF7, SS18L2, SSRP1, STK11, STRAP, SUGP1, SUPT16H, SUPT20H, SUPT5H, SUPT6H, SUPV3L1, SYMPK, SYS1, TACO1, TADA2B, TAF10, TAF5L, TAF6, TAF6L, TBCB, TBCD, TBL3, TCF3, TEFM, TELO2, TEN1, TEX10, TFAM, TFAP4, TFB1M, TFB2M, TFPT, TFRC, THAP11, THBS3, THOC2, THOC3, THOC5, TICRR, TIMM10, TIMM13, TIMM29, TIMM44, TIMMDC1, TINF2, TLK2, TMED10, TOMM22, TOMM40, TONSL, TOP2A, TOP3A, TOX4, TP53RK, TPI1, TPPP, TPR, TRAPPC1, TRAPPC2L, TRAPPC5, TRAPPC8, TRIAP1, TRMT112, TRMT5, TRMT61A, TRNAU1AP, TRNT1, TRRAP, TRUB2, TSLIG1, TSR1, TSR2, TSR3, TTC1, TTC27, TTC4, TTF1, TTI1, TTI2, TUBA1B, TUBB, TUBD1, TUBG1, TUBGCP2, TUBGCP4, TUBGCP6, TUFM, TUT1, TXNL4A, TXNL4B, TYMS, U2AF2, U2SURP, UBA1, UBA52, UBAP2L, UBE2I, UBE2L3, UBE2M, UBL5, UBR4, UBTF, UFD1, UGDH, UMPS, UNCX, UPF1, UQCC1, UQCRC1, UQCRFS1, UROD, USP10, USP32, USP36, USP5, USP7, UTP11, UTP18, UTP20, UXT, VARS1, VARS2, VCP, VCPIP1, VHL, VMA22, VMP1, VPS16, VPS18, VPS28, WAPL, WARS1, WDR1, WDR18, WDR25, WDR26, WDR3, WDR33, WDR43, WDR55, WDR7, WDR74, WDR75, WDR77, WDR82, WNK1, XAB2, XPO4, XRCC2, XRCC3, XRCC6, XRN1, YARS2, YEATS4, YJU2, YJU2B, YKT6, YPEL5, YRDC, YWHAZ, ZBTB11, ZBTB35, ZDHHC11, ZEB2, ZFR, ZFX, ZNF217, ZNF335, ZNF574, ZNG1A, ZNHIT1, ZNHIT2, ZNHIT3, ZPR1, ZRSR2
Column: mmc4.xlsx-Dropout_at_FDR10-OCIAML3

Genes (1818): AAMP, AARS1, AARS2, AASDHPPT, ABCB7, ABCE1, ABCF1, ABT1, ACIN1, ACLY, ACO2, ACTG1, ACTL6A, ACTN4, ACTR10, ACTR1A, ACTR6, ACTR8, ADAT2, ADAT3, ADSL, AFG2A, AFG2B, AFG3L2, AGO2, AGPAT2, AGR2, AHCTF1, AHCY, AHCYL1, AIFM1, AIRIM, AKIRIN2, ALDOA, ALG1, ALG11, ALG13, ALG14, ALG2, ALG6, ALX3, ALYREF, AMD1, ANAPC1, ANAPC10, ANAPC11, ANAPC2, ANAPC4, ANAPC5, ANKHD1, ANKHD1-EIF4EBP3, ANKIB1, ANKLE2, ANKRD11, ANKRD17, ANP32A, AP1G1, AP2M1, AP2S1, AP3B1, AP3D1, AP3M1, APC, APH1A, AQR, ARCN1, ARF1, ARFRP1, ARGLU1, ARHGEF5, ARHGEF7, ARID2, ARIH1, ARL1, ARL2, ARL5B, ARMC5, ARMC7, ARNT, ARPC4, ASCC3, ASH2L, ASNS, ASPM, ATAD2, ATF4, ATG12, ATG7, ATG9A, ATIC, ATP13A1, ATP1A1, ATP2A2, ATP2B1, ATP5F1A, ATP5F1B, ATP5MF, ATP6AP1, ATP6AP2, ATP6V0A1, ATP6V0B, ATP6V0C, ATP6V0D1, ATP6V1A, ATP6V1B2, ATP6V1C1, ATP6V1E1, ATP6V1G1, ATP6V1H, ATR, ATRIP, ATXN10, ATXN2L, AUP1, AURKAIP1, AURKB, B3GNT2, BACC1, BANF1, BANP, BAP1, BAZ1B, BCAR1, BCAS2, BCCIP, BCS1L, BIRC5, BLOC1S1, BLTP2, BMS1, BNIP1, BOLA3, BOP1, BORCS8, BPTF, BRAT1, BRD4, BRD8, BRF1, BRF2, BUB1, BUB3, BUD23, BUD31, BYSL, C18orf21, C19orf25, C1QBP, C8orf33, CAD, CAPZB, CARM1, CARS1, CCAR1, CCDC12, CCDC134, CCDC137, CCDC186, CCDC25, CCDC32, CCDC51, CCDC59, CCNA2, CCNB1IP1, CCND1, CCND3, CCNF, CCNK, CCT3, CCT4, CCT7, CCT8, CCZ1B, CDC123, CDC16, CDC20, CDC23, CDC26, CDC27, CDC37, CDC45, CDC50A, CDC5L, CDC6, CDC7, CDCA5, CDCA8, CDH1, CDIN1, CDIPT, CDK1, CDK11A, CDK12, CDK5RAP3, CDK6, CDK7, CDK9, CDT1, CEBPZ, CENATAC, CENPA, CENPK, CENPM, CENPN, CENPT, CENPW, CEP192, CEPT1, CERS2, CFAP20, CFAP298, CFL1, CFLAR, CHAF1A, CHCHD4, CHD4, CHD8, CHEK1, CHERP, CHMP2A, CHMP3, CHMP6, CHMP7, CHORDC1, CHP1, CIAO1, CIAO2B, CIAO3, CIAPIN1, CINP, CIT, CKAP5, CLASRP, CLCC1, CLINT1, CLNS1A, CLP1, CLTC, CMPK1, CMTR1, CMTR2, CNOT3, CNOT8, CNOT9, CNPY2, COASY, COG1, COG3, COG4, COG8, COP1, COPA, COPB1, COPB2, COPE, COPG1, COPS5, COPS6, COPS8, COPZ1, COX11, COX20, CPSF1, CPSF2, CPSF3, CPSF4, CRAMP1, CRCP, CRKL, CRLS1, CRNKL1, CSE1L, CSNK1A1, CSNK2B, CSTF3, CTC1, CTCF, CTDP1, CTNNB1, CTNNBL1, CTPS1, CTU1, CTU2, CUL3, CWC22, CYB5R4, CYCS, CYFIP1, CYRIB, DAD1, DAP3, DARS2, DAZAP1, DBF4, DBR1, DCPS, DCTN2, DCTN3, DCTN4, DCTN5, DCTN6, DDB1, DDOST, DDX1, DDX10, DDX18, DDX20, DDX21, DDX24, DDX28, DDX39B, DDX3X, DDX42, DDX47, DDX49, DDX5, DDX51, DDX54, DDX55, DDX56, DDX59, DDX6, DEPTOR, DERL1, DET1, DHDDS, DHPS, DHX15, DHX16, DHX30, DHX33, DHX36, DHX37, DHX38, DHX8, DHX9, DICER1, DIMT1, DIS3, DKC1, DMAP1, DMKN, DMXL1, DNAAF10, DNAJA3, DNAJB11, DNAJB6, DNAJC11, DNAJC2, DNAJC8, DNLZ, DNM2, DNMT1, DOHH, DOLK, DONSON, DPAGT1, DPF2, DPH1, DPH2, DPH3, DPH5, DPH6, DPM1, DPM3, DR1, DROSHA, DTYMK, DUT, DYNC1H1, DYNC1I2, DYNLRB1, E4F1, EAPP, EARS2, EBNA1BP2, ECD, EDC4, EEF2, EEFSEC, EFR3A, EFTUD2, EGFR, EIF1, EIF1AD, EIF1AX, EIF2AK4, EIF2B1, EIF2B2, EIF2B3, EIF2B4, EIF2B5, EIF2S1, EIF2S3, EIF3A, EIF3B, EIF3CL, EIF3D, EIF3E, EIF3F, EIF3G, EIF3H, EIF3I, EIF3J, EIF3K, EIF3L, EIF3M, EIF4A1, EIF4A3, EIF4E, EIF4ENIF1, EIF4G1, EIF4G2, EIF4H, EIF5, EIF5A, EIF5B, EIF6, EIPR1, ELAC2, ELAVL1, ELL, ELMO3, ELOB, ELOF1, ELP1, ELP2, ELP3, ELP4, ELP5, ELP6, EMC1, EMC3, EMC7, ENO1, ENPP2, EP400, EPC1, EPOP, EPRS1, ERAL1, ERBB2, ERCC2, ERCC3, ERH, ESPL1, ETNK1, ETS2, EWSR1, EXOC3, EXOC5, EXOC8, EXOSC2, EXOSC3, EXOSC4, EXOSC5, EXOSC6, EXOSC7, EXOSC8, EXOSC9, EXT1, FAHD2B, FAM50A, FAM91A1, FARS2, FARSA, FARSB, FASN, FAU, FBL, FBXO11, FBXO5, FBXW11, FDPS, FDX2, FDXR, FECH, FEN1, FERMT1, FKBPL, FLII, FNTA, FNTB, FOXA1, FRYL, FSAF1, FTSJ3, FUBP1, FURIN, FXN, G6PD, GADD45GIP1, GAK, GAPDH, GART, GATA6, GATB, GATC, GBF1, GCN1, GEMIN2, GEMIN4, GEMIN5, GEMIN6, GEMIN7, GEMIN8, GET1, GET3, GET4, GFER, GFM1, GFM2, GFPT1, GGPS1, GINS1, GINS2, GINS3, GINS4, GLRX5, GMPPB, GMPS, GNA12, GNB1L, GNB2, GNL2, GNL3, GNL3L, GOSR2, GPAA1, GPATCH1, GPBP1L1, GPHRA, GPHRB, GPI, GPKOW, GPN1, GPN2, GRB2, GRHL2, GRPEL1, GRWD1, GSPT1, GTF2A1, GTF2A2, GTF2B, GTF2E1, GTF2E2, GTF2F1, GTF2F2, GTF2H3, GTF2H4, GTF2IRD2B, GTF3A, GTF3C1, GTF3C2, GTF3C3, GTF3C4, GTF3C5, GTPBP4, GTPBP8, GUK1, GXYLT1, H2AC12, H2AC15, H2AC17, H2AC18, H2AC20, H2AZ1, H2BC9, H3C14, H4C12, HARS1, HAS2, HAUS1, HAUS2, HAUS4, HAUS5, HAUS6, HAUS7, HAUS8, HCCS, HCFC1, HDAC3, HDAC8, HEATR1, HEATR3, HEMK2, HES1, HGS, HIKESHI, HINFP, HIRA, HJURP, HK2, HMBS, HMGA1, HMGCR, HMGCS1, HNF1B, HNRNPC, HNRNPK, HNRNPL, HNRNPM, HNRNPR, HNRNPU, HNRNPUL1, HS6ST1, HSCB, HSD17B10, HSD17B12, HSP90AA1, HSPA14, HSPA9, HSPD1, HTATSF1, HUWE1, HYOU1, HYPK, IARS1, IARS2, IBA57, ICE2, ICMT, ID1, ID2, IDH3A, IFITM3, IGBP1, IGF1R, IGLON5, IK, IL9R, ILF2, ILF3, ILK, IMP3, IMP4, INCENP, ING3, INO80, INO80B, INTS10, INTS11, INTS12, INTS15, INTS2, INTS3, INTS4, INTS5, INTS6, INTS7, INTS8, INTS9, IPO11, IPO13, IPO5, IPO7, ISCA2, ISCU, ISG20L2, ITFG1, ITGAV, ITGB5, JAGN1, JTB, JUP, KANSL1, KANSL2, KANSL3, KARS1, KAT8, KATNB1, KBTBD2, KCMF1, KCTD10, KDM5C, KDM8, KEAP1, KHSRP, KIF11, KIF14, KIF18A, KIF23, KIN, KLF16, KLF5, KMT2E, KPNB1, KRR1, KTI12, KXD1, LARS1, LARS2, LAS1L, LCMT1, LEMD2, LETM1, LGALS9, LIG3, LIMS1, LIN52, LONP1, LPAR2, LRPPRC, LRR1, LSG1, LSM10, LSM11, LSM12, LSM14A, LSM2, LSM4, LSM5, LSM7, LTO1, LTV1, LUC7L3, LYRM4, MAD2L1, MAD2L1BP, MAD2L2, MAEA, MAGOH, MAGT1, MAK16, MANF, MAP2K1, MAPK1, MAPKAP1, MARK2, MARS2, MAT2A, MATR3, MAU2, MAX, MBD3, MBTD1, MBTPS1, MCAT, MCM2, MCM3, MCM3AP, MCM4, MCM5, MCM6, MCM7, MCMBP, MCRS1, MDN1, MED11, MED12, MED14, MED15, MED16, MED17, MED20, MED21, MED22, MED23, MED24, MED27, MED30, MED4, MED6, MEPCE, MESD, METAP1, METAP2, METTL14, METTL16, METTL17, METTL3, MFAP1, MFN2, MIDEAS, MIOS, MIPEP, MIS12, MIS18A, MLST8, MMS19, MMS22L, MNT, MOCS3, MOGS, MPDU1, MPI, MPZL2, MRE11, MRGBP, MRM2, MRPL10, MRPL11, MRPL12, MRPL14, MRPL18, MRPL19, MRPL20, MRPL21, MRPL22, MRPL23, MRPL27, MRPL28, MRPL32, MRPL34, MRPL35, MRPL36, MRPL37, MRPL38, MRPL4, MRPL41, MRPL43, MRPL44, MRPL46, MRPL47, MRPL49, MRPL51, MRPL52, MRPL53, MRPL54, MRPL55, MRPL57, MRPL58, MRPL9, MRPS11, MRPS12, MRPS14, MRPS15, MRPS16, MRPS17, MRPS18A, MRPS18B, MRPS2, MRPS21, MRPS22, MRPS23, MRPS24, MRPS25, MRPS26, MRPS27, MRPS28, MRPS30, MRPS33, MRPS34, MRPS35, MRPS5, MRPS6, MRPS7, MRTO4, MSL1, MSMO1, MSTO1, MTBP, MTERF4, MTG1, MTG2, MTHFD1, MTIF2, MTOR, MTPAP, MTREX, MTSS1, MTX2, MVD, MVK, MYBBP1A, MYC, MYSM1, NAA10, NAA15, NAA20, NAA30, NAA38, NAA50, NAPA, NAPG, NARS1, NASP, NAT10, NCAPD2, NCAPG, NCAPG2, NCAPH, NCAPH2, NCBP1, NCBP2, NCKAP1, NCOA2, NCSTN, NDC1, NDE1, NDOR1, NDUFAB1, NDUFB9, NEDD1, NEDD8, NELFB, NELFCD, NFS1, NGDN, NGRN, NHLRC2, NHP2, NIFK, NIP7, NIPBL, NKAP, NLE1, NMD3, NME6, NMT1, NOB1, NOC2L, NOC4L, NOL10, NOL12, NOL6, NOL7, NOL8, NOL9, NOM1, NOP10, NOP16, NOP2, NOP53, NOP56, NOP58, NOP9, NOPCHAP1, NOSIP, NPLOC4, NPM1, NPRL2, NR2C2AP, NRBP1, NRDE2, NRF1, NSA2, NSF, NSL1, NSMCE1, NSMCE2, NSUN4, NUBP1, NUBP2, NUCLEOLIN, NUDC, NUDCD2, NUDCD3, NUDT21, NUF2, NUFIP1, NUFIP2, NUMA1, NUP133, NUP153, NUP155, NUP160, NUP43, NUP50, NUP62, NUP85, NUP88, NUP93, NUS1, NUTF2, NVL, ODR4, OGDH, OGT, OIP5, OPA1, ORC1, ORC3, ORC4, ORC5, ORC6, OSBPL11, OSBPL9, OSGEP, OSTC, OXA1L, PABPC1, PABPN1, PACSIN2, PAFAH1B1, PAICS, PAK1IP1, PAM16, PARS2, PAXBP1, PCBP1, PCBP2, PCID2, PCNA, PCYT1A, PCYT2, PDCD11, PDCD2, PDCD7, PDCL, PDE4DIP, PDPK1, PDRG1, PEDS1, PELP1, PES1, PFAS, PFDN2, PFDN5, PFDN6, PGAM1, PGD, PGGT1B, PGK1, PGLS, PGM3, PGS1, PHAX, PHB1, PHB2, PHF12, PHF23, PHF5A, PHF8, PHIP, PI4KB, PIAS1, PIGH, PIGK, PIGS, PIGV, PIGW, PIK3C3, PIK3CA, PIK3R4, PINX1, PISD, PITPNB, PKM, PKMYT1, PKN2, PLEKHM1, PLK1, PLK4, PLRG1, PMF1, PMF1-BGLAP, PMM2, PMPCA, PMPCB, PMVK, PNISR, PNKP, PNN, PNO1, PNPT1, POLA1, POLA2, POLD1, POLD2, POLD3, POLE, POLG, POLG2, POLR1A, POLR1B, POLR1C, POLR1E, POLR1F, POLR1H, POLR2A, POLR2B, POLR2C, POLR2D, POLR2E, POLR2F, POLR2G, POLR2H, POLR2I, POLR2L, POLR3A, POLR3B, POLR3C, POLR3D, POLR3E, POLR3H, POLR3K, POLRMT, POM121C, POP1, POP4, POP5, POP7, POT1, PPA1, PPA2, PPAN, PPARG, PPAT, PPIL1, PPIL2, PPIL4, PPME1, PPP1CA, PPP1CB, PPP1R10, PPP1R11, PPP1R2, PPP1R7, PPP1R8, PPP2CA, PPP2R1A, PPP2R3C, PPP4C, PPRC1, PPWD1, PQBP1, PRC1, PREB, PRELID1, PRELID3B, PRIM1, PRMT1, PRMT5, PRORP, PRP4K, PRPF19, PRPF31, PRPF38A, PRPF38B, PRPF4, PRPF40A, PRPF6, PRPF8, PRR12, PRR13, PSEN1, PSENEN, PSMA1, PSMA2, PSMA3, PSMA4, PSMA5, PSMA6, PSMA7, PSMB1, PSMB2, PSMB3, PSMB4, PSMB5, PSMB6, PSMB7, PSMC2, PSMC3, PSMC4, PSMC5, PSMC6, PSMD1, PSMD11, PSMD12, PSMD14, PSMD2, PSMD3, PSMD4, PSMD6, PSMD7, PSME3, PSMG3, PSMG4, PTAR1, PTBP1, PTCD3, PTDSS1, PTK2, PTP4A3, PTPA, PTPMT1, PTPN11, PTPN23, PUF60, PWP2, PYROXD1, QRSL1, RAB10, RAB14, RAB1A, RAB1B, RAB2A, RAB5C, RAB6A, RAB7A, RAB8A, RABGEF1, RABGGTA, RABGGTB, RABIF, RAC1, RACGAP1, RACK1, RAD1, RAD17, RAD21, RAD23A, RAD51, RAD51C, RAD51D, RAE1, RAN, RANBP3, RANGAP1, RAP1B, RAPGEF1, RARG, RARS1, RARS2, RB1CC1, RBBP4, RBBP5, RBBP8, RBFA, RBM10, RBM12, RBM14, RBM17, RBM19, RBM22, RBM25, RBM28, RBM39, RBM4, RBM42, RBM47, RBMX, RBSN, RBX1, RCC1, RCC1L, RCL1, RELA, RFC2, RFC3, RFC4, RFC5, RFNG, RGP1, RHEB, RHOA, RIC1, RICTOR, RINT1, RIOK2, RMI2, RMP64, RNF20, RNGTT, RNPC3, ROMO1, ROPN1B, RPA1, RPA2, RPA3, RPAIN, RPAP1, RPE, RPF1, RPF2, RPIA, RPL10A, RPL11, RPL13, RPL13A, RPL14, RPL15, RPL18, RPL18A, RPL19, RPL23, RPL23A, RPL24, RPL26, RPL27, RPL27A, RPL28, RPL30, RPL31, RPL35, RPL35A, RPL36, RPL36A, RPL37A, RPL38, RPL4, RPL5, RPL6, RPL7, RPL7A, RPL8, RPLP0, RPLP1, RPLP2, RPN1, RPN2, RPP14, RPP21, RPP30, RPP38, RPS11, RPS12, RPS13, RPS14, RPS15, RPS16, RPS18, RPS19, RPS19BP1, RPS2, RPS20, RPS21, RPS23, RPS24, RPS29, RPS3, RPS4X, RPS5, RPS6, RPS7, RPS8, RPS9, RPTOR, RPUSD4, RRAGC, RRM1, RRM2, RRN3, RRP1, RRP12, RRP7A, RRP9, RRS1, RSAD1, RSBN1L, RSL1D1, RTCB, RTEL1, RTF2, RUVBL1, RUVBL2, RXRA, SACK1A, SACM1L, SAE1, SAFB, SAMD12, SAMD4B, SAMM50, SAP18, SAP30BP, SARS2, SART3, SASS6, SBDS, SBNO1, SBNO2, SCAF1, SCAF4, SCAP, SCD, SCFD1, SCO2, SDAD1, SDE2, SDHC, SEC13, SEC61A1, SEC61B, SEC63, SEH1L, SELENOI, SENP6, SEPSECS, SETD1A, SETD2, SF1, SF3A1, SF3A2, SF3A3, SF3B1, SF3B2, SF3B3, SF3B4, SF3B5, SF3B6, SFPQ, SFSWAP, SGO1, SHC1, SHQ1, SIGLEC11, SIN3A, SINHCAF, SKA3, SKIC8, SKP1, SKP2, SLC1A5, SLC20A1, SLC25A26, SLC25A3, SLC2A1, SLC33A1, SLC35A2, SLC35B1, SLC38A2, SLC45A4, SLC7A6OS, SLIRP, SLU7, SMARCA5, SMC1A, SMC2, SMC3, SMC4, SMC5, SMC6, SMG5, SMG6, SMG7, SMG8, SMS, SMU1, SNAP23, SNAPC1, SNAPC2, SNAPC3, SNAPC4, SNAPC5, SNAPIN, SNF8, SNRNP200, SNRNP25, SNRNP27, SNRNP35, SNRNP40, SNRNP70, SNRPA1, SNRPB, SNRPC, SNRPD1, SNRPD2, SNRPD3, SNRPF, SNTB1, SNU13, SNUPN, SNW1, SOD1, SOD2, SON, SOX9, SPAG5, SPAG9, SPC24, SPC25, SPCS3, SPDL1, SPOUT1, SPRTN, SPTLC2, SPTSSA, SQLE, SRBD1, SRC, SRCAP, SRCIN1, SREBF1, SREK1, SRP19, SRP54, SRP72, SRPRB, SRRD, SRSF1, SRSF11, SRSF2, SRSF3, SRSF6, SRSF7, SS18L2, SSB, SSBP1, SSR2, SSR3, SSR4, SSRP1, SSU72, ST3GAL1, STAG1, STARD10, STK40, STN1, STRAP, STT3A, STX18, STX4, STX5, STXBP3, SUGP1, SUPT16H, SUPT4H1, SUPT5H, SUPT6H, SUPV3L1, SURF6, SUZ12, SYMPK, SYNCRIP, SYS1, TAF10, TAF1A, TAF1B, TAF1C, TAF6, TAF8, TAMM41, TANGO6, TARS1, TARS2, TBC1D10B, TBC1D22B, TBCB, TBCD, TBL3, TBP, TCF7L2, TCP1, TEDC1, TEDC2, TEFM, TELO2, TEN1, TEX10, TFAM, TFB1M, TFB2M, TFDP1, TFIP11, TFRC, TGFBRAP1, TGIF1, THAP1, THAP7, THG1L, THOC1, THOC2, THOC3, THOC5, THRAP3, TICRR, TIMM10, TIMM13, TIMM22, TIMM23, TIMM29, TIMM44, TIMM9, TINF2, TIPIN, TKT, TLCD1, TLK2, TMA16, TMED10, TMEM131, TMEM164, TMEM258, TNNT1, TNPO3, TNRC18, TOE1, TOMM20, TOMM22, TOMM40, TONSL, TOP2A, TOP3A, TOPBP1, TOX4, TP53, TP53RK, TPI1, TPR, TPRKB, TPT1, TRA2B, TRAPPC1, TRAPPC2, TRAPPC3, TRAPPC4, TRAPPC5, TRAPPC8, TRAPPC9, TRIAP1, TRIB1, TRIM37, TRMT10C, TRMT112, TRMT5, TRMT6, TRMT61A, TRNAU1AP, TRNT1, TRRAP, TRUB2, TSC22D2, TSEN2, TSEN54, TSLIG1, TSR1, TSR2, TTC1, TTC27, TTC4, TTC7A, TTF1, TTF2, TTI1, TTI2, TUBA1B, TUBA1C, TUBB, TUBB4B, TUBD1, TUBE1, TUBG1, TUBGCP2, TUBGCP3, TUBGCP4, TUBGCP6, TUFM, TUT1, TXN, TXNL4A, TXNL4B, TYMS, U2AF1, U2AF2, U2SURP, UAP1, UBA1, UBA2, UBA3, UBA5, UBA52, UBA6, UBAP1, UBAP2L, UBB, UBE2A, UBE2C, UBE2G2, UBE2H, UBE2I, UBE2J2, UBE2L3, UBE2M, UBE2S, UBE2Z, UBE3D, UBL5, UBR4, UBTF, UFC1, UFD1, UFL1, UFSP2, UNC119, UNC45A, UNC50, UPF1, UPF2, UPK3BL1, UQCRH, URB1, URB2, URI1, URM1, UROD, USE1, USP32, USP34, USP36, USP37, USP39, USP5, USP7, USPL1, UTP11, UTP15, UTP18, UTP20, UTP23, UTP25, UTP4, UTP6, UXS1, UXT, VARS1, VARS2, VASP, VBP1, VCL, VCP, VDAC1, VEZT, VHL, VIRMA, VMA12, VMA22, VMP1, VPS13D, VPS16, VPS18, VPS25, VPS26A, VPS28, VPS35, VPS39, VPS45, VPS51, VPS52, VPS53, VPS54, VPS72, VPS8, VRK1, VTI1A, WARS1, WARS2, WASF2, WBP1, WBP11, WBP4, WDR12, WDR18, WDR24, WDR25, WDR26, WDR3, WDR33, WDR36, WDR43, WDR55, WDR59, WDR7, WDR70, WDR74, WDR75, WDR77, WDR82, WDR83, WEE1, WNK1, WRAP53, WTAP, XAB2, XPO1, XPO5, XRCC2, XRCC3, XRCC5, XRCC6, XRN1, XRN2, XYLT2, YAE1, YAP1, YARS1, YARS2, YBEY, YEATS4, YJU2, YKT6, YPEL5, YRDC, YWHAZ, YY1, ZBTB11, ZBTB17, ZBTB2, ZBTB35, ZBTB7A, ZC3H10, ZCCHC7, ZCCHC9, ZDHHC8, ZFAT, ZFP36L1, ZFP91, ZFX, ZMAT2, ZMAT5, ZMYND11, ZMYND8, ZNF148, ZNF207, ZNF236, ZNF335, ZNF407, ZNF572, ZNF574, ZNHIT1, ZNHIT2, ZPR1, ZRSR2, ZSWIM8, ZWINT, ZZZ3
Column: mmc4.xlsx-Dropout_at_FDR10-HT29

Paper: PMC5081405 (part 2 of 6)
